Paper: PMC6974590
Source: Rummagene, which extracts columns of genes from supplementary tables. Genes are given as human symbols even where the study used another organism, and not in the table's order.

Column: 41431_2019_Article_501.nxml--Gene_ID
Caption: CNV mechanism. From the list of 1560 genes associated with the Lipid metabolic process (GO:00066**2**)  CNV candidate genes for GSDALAS1BDH1AGPAT9PRKAA1, OXCT1PORAGPAT5LYNPLIN2PDHXGOLT1BHNF1ARB1FECH, ATP8B1SULT2A1RBL1PCK1APOL1, APOL2TBL1XPDHA1OCRL
Genes (16): SULT2A1, ALAS1, RB1, LYN, RBL1, PDHA1, OCRL, POR, TBL1X, GOLT1B, PLIN2, PCK1, BDH1, PDHX, HNF1A, AGPAT5
